Paper: PMC12659605
Source: Rummagene, which extracts columns of genes from supplementary tables. Genes are given as human symbols even where the study used another organism, and not in the table's order.

Column: Supplementary_material-Suppl.1-s1.xlsx-Supplementary_Table_S2-Supplementary_Table_S2_SNPs_included_for_each_target_gene_and_summary_statistics_for_SNP-SBP_association; Supplementary_material-Suppl.1-s1.xlsx-Supplementary_Table_S3-Unnamed_6
Genes (6): EDN1, EDNRA, GUCY1A1, GUCY1B1, NOS3, PDE5A
